Source: Rummagene, which extracts columns of genes from supplementary tables. Genes are given as human symbols even where the study used another organism, and not in the table's order.

Genes (17): SLC25A28, FTH1, PROM2, NCOA4, HMOX1, TFRC, SLC39A14, PCBP1, FTMT, SLC11A2, CISD1, CISD2, CP, SLC40A1, SLC39A8, TF, IREB2
Column: fimmu-16-1531577.nxml-Table_1-Gene

Paper: PMC11835690
